Source: Rummagene, which extracts columns of genes from supplementary tables. Genes are given as human symbols even where the study used another organism, and not in the table's order.

Genes (123): AADAC, ACTN4, AQP11, AREG, ARGLU1, ARL6IP5, ATAD2, ATF7IP2, ATP2B4, BASP1, BEX1, C12orf75, CD24, CEBPD, CITED1, CNN3, CPEB4, CTNNAL1, CTSC, CYB5A, CYP11A1, DIRAS3, DNAJC1, DRC9, DSTN, EMP3, ENAH, ENO1, EREG, FAM162A, FBXO32, FDX1, FHL2, FKBP11, FOS, GADD45G, GALNT2, GJA1, GLRX, GPC1, GRAMD1B, GSTA4, HMGCR, HMGCS1, HSD17B1, HSD3B2, HSP90AB1, IFI16, IGFBP7, IL1R1, INHBA, ITGA2, ITGB1, KLF6, KTN1, LGALS1, LGALS3, MDH1, MEF2C, MGST1, MRO, MSMO1, MT-ATP6, MT-CO1, MT-CO2, MT-CO3, MT-CYB, MT-ND1, MT-ND2, MT-ND3, MT-ND4, MT-ND4L, MT-ND5, MT1X, MT3, NMT2, NPTX2, PAPPA, PDCD4, PDLIM5, PGRMC2, PKM, PLCG2, PLP2, PNRC1, PPARG, PPP1CB, PRKAR2B, PRSS23, PSD3, RBP1, RDX, RTN4, RUNX2, S100A11, S100A16, S100A6, SAT1, SCARB1, SDC4, SEMA3A, SH2D4A, SH3BGRL3, SMARCA1, SMIM14, SMS, SPARC, SPATS2L, SQLE, STAR, TAF1D, TAGLN2, TCAF1, TCEAL3, TIMP1, TM4SF1, TMEM37, TNFRSF12A, TPI1, TUBB, TXNRD1, UGDH, VCF1
Column: Table_5.xlsx-cluster1vs0_2_3_4_5_8_12-Supplementary_Data_5_List_of_the_marker_genes_per_granulosa_cell_GC_cluster_FDR_0_05_by_comparing_each_GC_cluster_to_all_other_GC_clusters
Caption: GC cluster was compared to the pooled dataset of the remaining GC clusters ( **Supplementary Table 5**)  Click here for additional data file

Genes (132): ACP3, AMD1, APOC1, APOE, ARGLU1, ARHGAP20, ARL6IP1, B2M, BCAP31, BNIP3, CAP1, CARHSP1, CCDC6, CD151, CD24, CD59, CD63, CD9, CHCHD10, COL4A2, COX20, CST3, CSTB, CTSC, CUL4B, CYB5A, DBI, DHCR24, DNPH1, EMP2, EPB41L2, FBXO21, FDPS, FKBP11, FKBP5, FTL, G0S2, GADD45A, GNG5, GNPDA1, GSTM3, HSD11B1, HSD17B1, HSP90AB1, HSP90B1, HSPB1, IGFBP2, INAFM1, INHA, LMCD1, LY6E, MARCKSL1, MDH1, MMD, MRPS25, MRPS26, MT-ATP6, MT-CO1, MT-CO2, MT-CO3, MT-CYB, MT-ND1, MT-ND2, MT-ND3, MT-ND4, MT-ND4L, MT-ND5, MT1E, MT1M, MT1X, MT2A, MXRA7, MYDGF, NICOL1, NME1, NREP, OSTC, P4HB, PDIA6, PDXK, PFN1, PLCG2, PLP1, PPIB, PPP1R14B, PRDX4, PRDX6, PSME2, PTMA, PTPN1, PTX3, RALB, RAMP1, RAN, RBM22, RBP1, RDX, RHBDD2, RPL11, RPL35, RPL8, S100A10, S100A11, SCARB1, SEMA3A, SEPTIN7, SERPINB1, SERPINE2, SLC16A3, SLC25A13, SMARCA1, SMIM14, SNRPD1, SRPK2, SRRM2, TCEAL3, TCEAL4, TFPI, TFPI2, TIMM13, TIMP1, TMBIM6, TMEM147, TMEM37, TOP1, TSC22D1, TSHZ2, TSPO, VAPA, VIM, ZCCHC17, ZFP36L1
Column: Table_5.xlsx-cluster2vs1_0_3_4_5_8_12-Supplementary_Data_5_List_of_the_marker_genes_per_granulosa_cell_GC_cluster_FDR_0_05_by_comparing_each_GC_cluster_to_all_other_GC_clusters
Caption: GC cluster was compared to the pooled dataset of the remaining GC clusters ( **Supplementary Table 5**)  Click here for additional data file

Genes (127): ADI1, AFG3L2, AMD1, AP2B1, APOC1, APPL2, ARID5B, ARL6IP1, ATAD2, ATP6V1D, B4GALT1, BAX, C11orf96, CALM1, CARMIL1, CCDC6, CCND2, CCNG1, CD99, CDH2, CEBPD, CITED1, CKB, CPM, CRISPLD2, DSTN, FAM107B, FAM177A1, FBXO25, FDX1, FKBP11, FKBP5, FOS, GLDN, H1-0, H3-3B, HIF1A, HILPDA, HMGN3, HSD11B1, INHA, INSR, JAK1, JUND, KDELR1, KIFAP3, LAPTM4A, LGALS1, LRRFIP2, MAP1LC3B, MDH1, MEAF6, MGARP, MRPS6, MT-ATP6, MT-CO1, MT-CO2, MT-CO3, MT-CYB, MT-ND1, MT-ND2, MT-ND3, MT-ND4, MT-ND4L, MT-ND5, MT1E, MT1X, MT2A, NDFIP1, NFKBIA, NRP1, NUPR1, PDCD4, PHF6, PLCG2, PLEKHH2, PLP1, PLXDC2, PRKAR2B, PTGES, PTMA, PTTG1IP, PTX3, RALGPS2, RHOU, RPL22L1, RPL27, RPL35, RPL38, RTF1, S100A10, S100A11, S100A6, SAMHD1, SCARB1, SCARB2, SELENOP, SEPTIN11, SEPTIN7, SFRP5, SKIL, SLC5A3, SLC6A6, SMARCA1, SMC6, SQSTM1, SRPX, STAR, STOM, TAF11, TAF1D, TCEAL4, TECRL, TFPI, TIMP1, TMEM37, TMEM59, TMEM87A, TMEM97, TSC22D1, UBXN4, VCAN, VCF1, WIPF3, WNK3, YWHAE, ZFAND5
Column: Table_5.xlsx-cluster3vs1_2_0_4_5_8_12-Supplementary_Data_5_List_of_the_marker_genes_per_granulosa_cell_GC_cluster_FDR_0_05_by_comparing_each_GC_cluster_to_all_other_GC_clusters
Caption: GC cluster was compared to the pooled dataset of the remaining GC clusters ( **Supplementary Table 5**)  Click here for additional data file

Genes (663): AAK1, ACTB, ACTG1, ADAMTS9, ADI1, AFF4, AHI1, AHNAK, AK6, AKAP9, ALKBH7, ANAPC16, ANKLE2, ANKRD28, AP2S1, APOC1, APOE, APRT, AREG, ARF1, ARGLU1, ARL6IP1, ARL6IP5, ARLN, ARPC2, ARPC3, ARPC5, ASCC3, ATF3, ATOX1, ATP5F1C, ATP5F1D, ATP5F1E, ATP5MC1, ATP5MC2, ATP5MC3, ATP5ME, ATP5MF, ATP5MG, ATP5MJ, ATP5MK, ATP5PD, ATP5PF, ATP5PO, ATP6V0B, ATP6V0E1, ATP6V1D, ATP6V1F, ATP6V1G1, ATRAID, AURKAIP1, B2M, B4GALT1, BANF1, BASP1, BAX, BBLN, BCAP31, BCL10, BDP1, BEX3, BNIP3, BNIP3L, BOLA3, BRI3, BRK1, BTF3, BZW1, C11orf58, C11orf96, C12orf75, C19orf53, C1QBP, C8orf33, CALM1, CALM2, CAMTA1, CARHSP1, CBX3, CCDC25, CCNL1, CD151, CD24, CD63, CD81, CD9, CD99, CDC42, CEBPD, CFL1, CHCHD10, CHCHD2, CHMP2A, CIAO2B, CITED1, CLIC1, CLTA, CLTB, CLU, CMAS, CNIH4, CNN3, COMMD6, COPS8, COPS9, COX17, COX20, COX4I1, COX5A, COX5B, COX6A1, COX6B1, COX6C, COX7A2, COX7A2L, COX7B, COX7C, COX8A, COXFA4, CPEB4, CSNK2B, CST3, CSTB, CTSC, CUTA, CYB5A, DAD1, DBI, DCN, DCXR, DDT, DDX17, DECR1, DGUOK, DHX36, DNAJA1, DNAJB1, DNAJC19, DNAJC8, DNPH1, DPY30, DRAP1, DST, DSTN, DYNC2I1, DYNLL1, DYNLT1, DYNLT3, ECH1, ECHS1, EDF1, EEF1A1, EEF1B2, EEF1D, EID1, EIF1, EIF1B, EIF2S2, EIF3H, EIF3J, EIF3K, EIF5A, ELOB, ELOC, EML4, EMP2, EMP3, ENO1, EPB41L2, ERH, ETFB, EZR, FAM162A, FAU, FDPS, FDX1, FIS1, FKBP11, FKBP1A, FKBP2, FLNB, FOS, FRYL, FTH1, FTL, FUNDC2, FUS, GABARAPL2, GAPDH, GHITM, GNAS, GNG5, GNPDA1, GOLGA8A, GOLGB1, GPC6, GPX4, GRAMD1B, GSTP1, GTF2A2, GTF3C6, GUK1, H2AJ, H2AZ1, H2AZ2, H3-3A, H3-3B, HERC2, HIGD2A, HINT1, HMGB1, HMGN3, HNRNPA1, HNRNPK, HNRNPM, HSBP1, HSD11B1, HSD17B1, HSD3B2, HSP90AB1, HSPA8, HSPB1, HSPD1, HSPE1, HSPG2, IFI27, IFI27L2, IFITM3, IFT25, IGF1R, IGFBP2, IGFBP7, INAFM1, INHA, IQGAP1, ITGAV, ITM2B, JMJD1C, JOSD2, JPT1, JUND, KDELR1, KGD4, KIF13B, KMT2E, KRT10, KRTCAP2, LAMA3, LAMTOR1, LAMTOR4, LAMTOR5, LAPTM4A, LDHA, LDHB, LEPROTL1, LGALS1, LGALS3, LRRFIP1, LSM12, LSM3, LSM7, LUC7L3, LY6E, MACF1, MAGOH, MAML2, MAP1LC3B, MBNL1, MBNL2, MDH1, MDK, METTL5, MGARP, MGST1, MGST3, MICOS10, MICOS13, MIEN1, MIF, MORF4L1, MPC2, MRPL33, MRPL41, MRPL51, MRPL52, MRPL57, MRPS21, MRPS26, MRPS6, MSMO1, MSRB2, MT-ATP6, MT-ATP8, MT-CO1, MT-CO2, MT-CO3, MT-CYB, MT-ND1, MT-ND2, MT-ND3, MT-ND4, MT-ND4L, MT-ND5, MT1E, MT1F, MT1M, MT1X, MT2A, MTLN, MXRA7, MYDGF, MYL12A, MYL12B, MYL6, MZT2B, NAA38, NACA, NDFIP1, NDUFA1, NDUFA11, NDUFA12, NDUFA13, NDUFA2, NDUFA3, NDUFA6, NDUFAB1, NDUFAF3, NDUFB1, NDUFB10, NDUFB11, NDUFB2, NDUFB3, NDUFB4, NDUFB5, NDUFB7, NDUFB8, NDUFB9, NDUFC1, NDUFC2, NDUFS5, NDUFS8, NDUFV2, NEBL, NEDD8, NFKBIA, NHP2, NICOL1, NKTR, NME1, NME4, NOL7, NOP10, NPEPPS, NPM1, NSA2, OAZ1, OST4, OSTC, P3H2, PA2G4, PAIP2, PARK7, PAXBP1, PDAP1, PDCD5, PDIA3, PDIA6, PDLIM1, PEBP1, PET100, PFDN2, PFDN5, PFN1, PGAM1, PGK1, PGLS, PHPT1, PLAAT3, PLCG2, PLIN2, PLP2, PNISR, PNRC1, POLR2K, POLR2L, POMP, PPA1, PPDPF, PPIA, PPIB, PPP1R14B, PRDX1, PRDX2, PRDX3, PRDX4, PRDX5, PRDX6, PRELID1, PRKAR2B, PRKCA, PRKX, PRR13, PSMA7, PSMB1, PSMB2, PSMB3, PSMB5, PSMB6, PSMD8, PSME1, PSME2, PTGES3, PTMA, PTMS, PTS, PTTG1IP, PTX3, PYURF, RAB2A, RABAC1, RAC1, RACK1, RAD51C, RAN, RBIS, RBM25, RBM39, RBM6, RBM8A, RBP1, RBX1, REEP5, RER1, REXO2, RHEB, RHOA, RHOC, RNF181, RNF19A, RNF7, RNMT, ROMO1, RPL10, RPL10A, RPL11, RPL12, RPL13, RPL14, RPL15, RPL18, RPL18A, RPL19, RPL21, RPL22, RPL22L1, RPL23, RPL23A, RPL24, RPL26, RPL26L1, RPL27, RPL27A, RPL28, RPL29, RPL30, RPL31, RPL32, RPL34, RPL35, RPL35A, RPL36, RPL36A, RPL36AL, RPL37, RPL37A, RPL38, RPL39, RPL41, RPL5, RPL6, RPL7, RPL7A, RPL8, RPL9, RPLP0, RPLP1, RPLP2, RPS10, RPS12, RPS13, RPS14, RPS15, RPS15A, RPS16, RPS17, RPS18, RPS19, RPS2, RPS21, RPS23, RPS24, RPS25, RPS26, RPS27, RPS27A, RPS27L, RPS28, RPS29, RPS3, RPS3A, RPS4X, RPS5, RPS6, RPS7, RPS8, RPS9, RPSA, RRAS, RSRP1, RTRAF, RUFY3, RWDD1, S100A10, S100A11, S100A13, S100A16, S100A6, SAP18, SEC11A, SEC61B, SEC61G, SEC62, SELENOK, SELENOS, SELENOW, SEM1, SEMA3A, SEPTIN7, SERBP1, SERF2, SERP1, SERPINB1, SET, SF1, SF3B6, SFPQ, SH3BGRL3, SKP1, SLC25A3, SLC25A37, SLC25A5, SLC25A6, SLIRP, SMDT1, SMIM7, SNF8, SNRPB2, SNRPD1, SNRPD2, SNRPE, SNRPF, SNRPG, SNU13, SNX3, SOD1, SON, SORBS2, SPAG9, SPATS2L, SPCS1, SPCS2, SRA1, SRI, SRP14, SRP9, SRRM2, SRSF9, SSB, SSBP1, SSR2, SSR3, SSR4, ST13, STAR, STAT3, STMP1, SUB1, SUMO2, TAF10, TALDO1, TBCA, TBCB, TCEA1, TCEAL3, TCEAL4, TCEAL9, TCF25, THOC7, TIMM13, TIMM8B, TIMP1, TM4SF1, TMA7, TMBIM6, TMED10, TMEM141, TMEM14C, TMEM256, TMEM258, TMEM37, TMEM41B, TMEM50A, TMEM59, TMEM97, TMSB10, TNFRSF12A, TOMM7, TPI1, TPM3, TPT1, TRIR, TRMT112, TSHZ2, TSPO, TSTD1, TUBA1C, TXN, TXNDC17, TXNL1, TXNL4A, UBA52, UBB, UBC, UBE2L3, UBE2N, UBL5, UHRF2, UPF2, UQCR10, UQCR11, UQCRB, UQCRFS1, UQCRH, UQCRQ, USP15, USP34, UXT, VDAC1, VDAC2, VIM, VMP1, VPS28, VPS29, WDR83OS, WSB1, YBX1, YIF1A, YWHAB, YWHAE, ZEB2, ZFC3H1, ZNF292, ZNHIT1
Column: Table_5.xlsx-cluster4vs1_2_3_0_5_8_12-Supplementary_Data_5_List_of_the_marker_genes_per_granulosa_cell_GC_cluster_FDR_0_05_by_comparing_each_GC_cluster_to_all_other_GC_clusters
Caption: GC cluster was compared to the pooled dataset of the remaining GC clusters ( **Supplementary Table 5**)  Click here for additional data file

Genes (135): AAK1, ACSL4, ACTB, ACTG1, ADAMTS1, ADAMTS9, AFF4, AHNAK, AMOTL1, ANXA5, ARID5B, ARPC2, ASCC3, ATAD2, ATF7IP2, ATP2B1, ATP2B4, ATP6V0B, BCAT1, CCDC6, CFH, CLIC1, CPEB4, CPM, DIRAS3, DST, DYNC1I2, EEF1B2, EEF1D, EGR1, ELOVL5, ETFB, FOS, FTH1, FTL, GAPDH, GLDN, GPAT3, GSTM3, HIF1A, HSD17B1, HSPA8, IFI16, IGFBP2, IL6ST, INHBA, IQGAP1, ITGA2, ITGB1, KIF13B, KIFAP3, KLHL4, LDHA, LPP, MAML2, MAP3K5, MBNL2, MGST3, MT2A, NDUFS8, NEBL, NFKBIA, NPM1, NR4A1, NR5A2, NREP, NSRP1, NTS, OAZ1, PLCG2, PLP1, PNRC1, PPDPF, PRDX5, PRDX6, PRSS23, PSMD8, PXYLP1, RACK1, RAN, RBP1, RHOC, RNMT, RPL10A, RPL13, RPL13A, RPL14, RPL18A, RPL29, RPL32, RPL6, RPL8, RPLP0, RPS10, RPS2, RPS29, RPS3, RPS4X, RPS5, RPSA, S100A10, S100A16, SAT1, SEC62, SEMA3A, SLC25A6, SLC6A6, SMARCA1, SMC6, SNRPB2, SORBS2, SSR4, STAR, TAB3, TCAF1, TDG, TECRL, TES, TIMP1, TMEM141, TMSB10, TNFRSF12A, TPT1, TSHZ2, TUBA1C, UBB, UGP2, VCAN, VCL, VDAC2, VMP1, WDR45B, WSB1, YBX1, ZEB2
Column: Table_5.xlsx-cluster5vs1_2_3_4_0_8_12-Supplementary_Data_5_List_of_the_marker_genes_per_granulosa_cell_GC_cluster_FDR_0_05_by_comparing_each_GC_cluster_to_all_other_GC_clusters
Caption: GC cluster was compared to the pooled dataset of the remaining GC clusters ( **Supplementary Table 5**)  Click here for additional data file

Genes (283): ABCA1, ABHD5, ACTB, ACTG1, AFF4, AMD1, ANKRD28, AREG, ARGLU1, ARLN, ARPC2, ARPC3, ATAD2, ATF3, ATP5F1C, ATP5F1E, ATP5MC2, ATP5MC3, ATP5ME, ATP5MF, ATP5MJ, ATP5MK, ATP5PD, ATP5PF, B2M, BCLAF1, BNIP3, BTF3, BTG2, C11orf96, C19orf53, CCNL1, CD63, CEBPB, CEBPD, CHORDC1, CLIC1, CLK1, COMMD6, COX5B, COX6B1, COX6C, COX7A2, COXFA4, CSTB, CYB5A, DBI, DDT, DDX3X, DNAJA1, DNAJB1, DNAJB4, DNAJB6, DUSP1, DUSP6, DYNC2I1, DYNLT1, EEF1B2, EGR1, EIF2B2, EIF4A2, ELOB, ENO1, FAM162A, FAU, FDX1, FKBP11, FOS, FOSB, FTH1, FUS, GADD45A, GADD45B, GAPDH, GNG5, GRB14, GSTP1, HERPUD1, HINT1, HNRNPU, HS3ST1, HSP90AA1, HSPA1A, HSPA1B, HSPA8, HSPG2, HSPH1, ID2, IER2, IER3, IFRD1, ING2, INHBA, IRF1, JMJD1C, JPT1, JUN, JUNB, JUND, KLF2, KLF6, LAMTOR5, LDHA, LDHB, LDLR, LGALS1, LGALS3, MBNL2, MCL1, MDH1, MGST1, MIF, MT-ATP6, MT-CO1, MT-CO2, MT-CO3, MT-CYB, MT-ND1, MT-ND2, MT-ND4, MT-ND5, MT1E, MT2A, MYL12A, MYL6, NACA, NDUFA1, NDUFA3, NDUFA6, NDUFB8, NDUFC1, NDUFS5, NDUFV2, NEDD8, NFKBIA, NR4A1, OST4, PARK7, PAXBP1, PDCD5, PFN1, PGK1, PLCG2, PNRC1, POMP, PPP1R14B, PPP1R15A, PPP1R15B, PRDX2, PRDX4, PSMB1, PSMB6, PSMD8, PTGS2, RACK1, RAN, RASD1, RBBP6, RBM39, RBM6, RBP1, RBX1, RDX, REL, RESF1, RGCC, RGS2, RHOB, RPL10, RPL10A, RPL11, RPL12, RPL13, RPL14, RPL15, RPL18, RPL19, RPL22, RPL22L1, RPL23A, RPL24, RPL26, RPL27, RPL28, RPL29, RPL30, RPL32, RPL34, RPL35, RPL35A, RPL36, RPL37, RPL39, RPL41, RPL5, RPL6, RPL7, RPL7A, RPL8, RPL9, RPLP0, RPLP1, RPLP2, RPS10, RPS12, RPS13, RPS14, RPS15, RPS15A, RPS16, RPS18, RPS2, RPS21, RPS23, RPS24, RPS25, RPS26, RPS27, RPS27A, RPS28, RPS29, RPS3, RPS3A, RPS4X, RPS5, RPS6, RPS7, RPS8, RPSA, RSRC2, S100A10, S100A11, S100A16, S100A6, SEC61G, SERF2, SF1, SGK1, SH3BGRL3, SKP1, SLC25A3, SLC25A5, SLC38A2, SNRPG, SOD2, SON, SOX4, SQSTM1, SRP14, SRRM2, STAR, STAT3, TAF1D, TCEAL3, THOC7, TIMM8B, TIMP1, TIPARP, TM4SF1, TMA7, TMSB10, TNFAIP3, TPI1, TPT1, TRA2A, TRA2B, TSC22D1, TXNDC17, UBA52, UGP2, UPF2, UQCR11, UQCRQ, VCF1, VDAC1, WNK3, YTHDC1, ZC3HAV1, ZFAND5, ZFP36, ZFP36L1, ZFP36L2, ZNF451
Column: Table_5.xlsx-cluster8vs1_2_3_4_5_0_12-Supplementary_Data_5_List_of_the_marker_genes_per_granulosa_cell_GC_cluster_FDR_0_05_by_comparing_each_GC_cluster_to_all_other_GC_clusters
Caption: GC cluster was compared to the pooled dataset of the remaining GC clusters ( **Supplementary Table 5**)  Click here for additional data file

Genes (38): ARL16, ASPM, BIRC5, BUB3, CCNB1, CDK1, CDKN3, CENPF, CENPW, CKAP2, DIAPH3, DLGAP5, ECT2, EXOSC8, H2AZ1, H2AZ2, H4C3, HMGB1, HMGB2, HMGN2, JPT1, LSM5, MIS18BP1, MKI67, NASP, NUCKS1, NUDT1, NUSAP1, PTMA, PTTG1, RFC3, SMC4, STMN1, TMPO, TOP2A, TPX2, TUBA1B, UBE2C
Column: Table_5.xlsx-cluster12vs1_2_3_4_5_8_0-Supplementary_Data_5_List_of_the_marker_genes_per_granulosa_cell_GC_cluster_FDR_0_05_by_comparing_each_GC_cluster_to_all_other_GC_clusters
Caption: GC cluster was compared to the pooled dataset of the remaining GC clusters ( **Supplementary Table 5**)  Click here for additional data file

Paper: PMC9635625 (part 2 of 2)
